Paper: PMC9751771
Source: Rummagene, which extracts columns of genes from supplementary tables. Genes are given as human symbols even where the study used another organism, and not in the table's order.

Column: ccr-22-1741_table_s4_suppts4.xlsx-Class-I_peptides-Unnamed_2
Caption: Predicted TSA/TAA-derived N-peptides and D-neopeptides  Click here for additional data file
Genes (24): NCOA5, PTCH2, PBRM1, TNC, TGFB2, CSF1R, IL13RA2, CSPG4, CNTFR, BCAN, PTPRA, PTPRZ1, NRCAM, ERBB2, RBM33, GAS1, NOTCH4, L3MBTL3, SCAF4, ROCK1, SETBP1, GATM, SOX9, APOC4

Column: ccr-22-1741_table_s4_suppts4.xlsx-Class-II_peptides-Unnamed_2
Caption: Predicted TSA/TAA-derived N-peptides and D-neopeptides  Click here for additional data file
Genes (30): BTBD2, STC2, PTCH2, LRP6, NRCAM, ZFP36L1, PTPRA, LAMA5, SETBP1, TNC, SEMA4D, AKAP17A, DCT, SIN3A, AIM2, ERBB2, CNTF, DNMT3A, BCAN, NCOA5, NLGN4X, CSPG4, CHD6, LGI4, FABP7, GANC, IL13RA2, CHD7, DOT1L, PTPRZ1
